Source: Rummagene, which extracts columns of genes from supplementary tables. Genes are given as human symbols even where the study used another organism, and not in the table's order.

Genes (18): ASPM AURKA BUB1B CCNB1 CCND1 CCNE2 CDK1 E2F2 E2F3 F2 F3 KAT2B MAD2L1 RRM2 TNRC6A TOP2A TTK UBE2C
Column: pone.0295126.s001.xlsx-Sheet1-Unnamed_2
Caption: (XLSX)  Click here for additional data file

Paper: PMC10707487
